Source: Rummagene, which extracts columns of genes from supplementary tables. Genes are given as human symbols even where the study used another organism, and not in the table's order.

Genes (801): AAMP AARS2 AASDHPPT AASS ABCD3 ABCF1 ACAT1 ACLY ACP2 ACSF3 ACTB ACYP1 ADAM9 ADAR ADD1 ADI1 ADISSP ADO ADPRS AGK AGRN AHCY AHSA1 AIDA AIMP2 AKAP12 ALAD ALCAM ALDH1B1 ALDOA ANLN ANP32A AP2A2 AP2B1 AP2M1 APEH APRT ARF6 ARHGDIA ARHGEF1 ARHGEF18 ARIH2 ARL6IP5 ARMC8 ARPC1A AS3MT ASAP1 ASPSCR1 ATG4B ATIC ATL2 ATP1B1 ATP6V1C1 ATP6V1D ATP6V1G1 ATXN10 AURKA B3GAT3 BAG2 BAG3 BAIAP2 BCAM BCAS2 BCCIP BET1 BID BLVRB BNIP3L BRAT1 BRIX1 BTF3 BYSL CAD CAPG CAV1 CBS CD151 CD276 CD9 CDC37 CDC42BPB CDH2 CDK12 CDK5 CDK5RAP3 CDK9 CDKN2A CDKN2AIP CEBPB CEP170 CHAF1B CHAMP1 CHCHD3 CHD4 CHMP5 CHMP7 CHORDC1 CIC CIRBP CKB CLIC3 CLNS1A CLPTM1 CNBP CNOT12 CNPY2 CNTNAP1 COASY COL18A1 COL1A1 COL1A2 COLGALT1 COMT COPG2 COPS4 COQ6 COTL1 COX5A CPNE1 CPSF2 CRIP2 CRTAP CRTC2 CSE1L CSNK1A1 CTNNB1 CTNNBL1 CTPS1 CTR9 CTSC CTSD CTSZ CUL2 CUL5 DAB2 DAG1 DAP3 DARS1 DARS2 DCAF13 DCP1A DCPH1 DCPS DCTN3 DCTPP1 DCXR DDT DDX23 DDX27 DDX54 DDX56 DFFA DGKA DHCR7 DHX16 DHX8 DKC1 DLAT DMAP1 DNAJC10 DNAJC9 DNPEP DOCK7 DPM3 DSP DTX3L DUSP3 DYNC1LI1 DYNLRB1 EBNA1BP2 ECT2 EDC3 EEF1A2 EFHD2 EHD1 EHMT2 EIF2AK2 EIF2S1 EIF2S2 EIF5 ELAC2 EMG1 EML4 EMSY ENAH ENO1 ENO2 EPHA2 EPHX1 EPN2 EPS8L2 ERAP2 ERCC2 ERCC4 ERO1A EXD2 EXOSC1 EXOSC10 EXOSC6 FAF1 FAH FAM120A FAM162A FAM50A FANCI FARSA FARSB FASN FBL FBLIM1 FBXL18 FDFT1 FDPS FDXR FKBP10 FKBP11 FKBP4 FKBP8 FLAD1 FLNC FMR1 FN1 FN3KRP FTO FTSJ3 FZD2 GADD45GIP1 GALK1 GAMT GAPDH GAPVD1 GAR1 GARS1 GATAD2B GBA1 GCN1 GEMIN5 GFPT1 GGCT GLG1 GLO1 GLRX5 GMFB GNAI3 GNB2 GNB4 GNPDA1 GNPNAT1 GOT1 GPATCH8 GPC1 GPN1 GPX8 GRPEL1 GSDMD GSK3B GSN GSS GSTM3 GTF2E1 GTF2F2 GTPBP4 H1-0 HACL2 HADHB HAGH HDAC6 HDHD5 HEATR1 HECTD1 HELZ2 HERC4 HGH1 HLA-B HLTF HMGA1 HMGA2 HMGB3 HMGN1 HPCAL1 HPF1 HSDL2 HSP90AA1 HSPA2 HSPA4L HSPA9 HSPE1 HTRA1 HTRA2 IAH1 IDH3G IGF2BP1 IGF2BP3 IGF2R ILKAP IMMT INA IPO4 ISCU ISY1 ITGA5 ITGAV ITGB3 IWS1 JPT1 KARS1 KIAA1191 KIF2C KIF4A KPNA2 KPNA6 KPNA7 KPNB1 KRT1 KRT10 KTI12 KTN1 LACTB2 LAMP2 LDHA LDHB LDLR LEMD2 LGALS3 LGALS3BP LIMA1 LIPA LMAN1 LMAN2 LMNB1 LMO7 LNPEP LONP1 LRBA LRRC20 LSM12 LSM14A LSS LUZP1 LYPLA1 M6PR MAD2L1 MAIP1 MAP1S MAP2K3 MAP4K4 MARCKS MARK2 MATR3 MCAM MCM2 MCM6 MCM7 MDC1 MDH1 MDK MEST METAP1 MINPP1 MKI67 MLEC MMP14 MMS19 MMUT MPG MPI MPST MPZL1 MRC2 MRE11 MRGBP MRI1 MRPL1 MRPL12 MRPL13 MRPL15 MRPL16 MRPL17 MRPL19 MRPL24 MRPL28 MRPL37 MRPL38 MRPL40 MRPL46 MRPL47 MRPL49 MRPL50 MRPL9 MRPS11 MRPS18A MRPS22 MRPS23 MRPS27 MRPS34 MRPS35 MRPS7 MRPS9 MSH2 MSH6 MT2A MTA1 MTHFD1L MYBBP1A MYG1 MYH9 MYL9 MYLK MYO1E NAA15 NAA25 NAF1 NAMPT NAPA NAT10 NCAPD2 NCAPG NCAPH NCKIPSD NDRG1 NDRG3 NDUFB3 NELFA NF2 NFYB NGDN NHERF2 NIFK NIPSNAP1 NME1 NOC2L NOLC1 NOP2 NOP56 NOP9 NPEPL1 NPM3 NR2F2 NR3C1 NSA2 NSD3 NSDHL NSF NSMCE3 NSUN2 NT5C NT5DC1 NTMT1 NTPCR NUCKS1 NUCLEOLIN NUDCD3 NUMB NUMBL NUP205 NUSAP1 NXF1 OAS1 OGFOD1 OGFR OPA1 OSBP OSTF1 OXCT1 P3H1 P4HA2 PA2G4 PABPC4 PALLD PALM PARP9 PBDC1 PBK PBXIP1 PDCD11 PDCD4 PDHA1 PDIA6 PDLIM1 PDLIM2 PDXK PELP1 PES1 PEX11B PFDN1 PFDN5 PFKL PFKM PFKP PGAM1 PGK1 PGM3 PHLDB1 PHPT1 PICALM PIH1D1 PIK3C3 PITHD1 PKN1 PLCG1 PLD3 PLOD1 PLPBP PLS1 PLSCR1 PML PNKP PNN PNP PNPT1 POLDIP3 POLR2B POLR2E POLR2L POLR2M PPDPF PPIC PPID PPIG PPIL1 PPM1G PPME1 PPP1R13L PPP1R8 PPP6R2 PQBP1 PRIM2 PRMT1 PRMT5 PROCR PRPF3 PRPF4 PRPF6 PRPS1 PRPS2 PRPSAP1 PRRC2A PSMD12 PSMD7 PSME1 PSME2 PSMG2 PSPH PTK2 PTPN1 PTPN11 PTPN14 PURA PURB PWP1 PWP2 PXDN PYCR1 PYCR3 PYGB PYGL QTRT1 QTRT2 RAB10 RAB11FIP1 RAB18 RAB2A RAB32 RAB34 RAB3B RACGAP1 RAD21 RAD50 RAI14 RAN RANBP2 RANBP6 RANBP9 RAPH1 RBBP6 RBM12 RBM27 RBM28 RCC2 REXO2 RFC1 RFC2 RFT1 RHOT1 RIF1 RIGI RIMOC1 RIN1 RIPK1 RMND5A RNF213 RNF25 RNPS1 ROCK2 RPA1 RPA2 RPAP3 RPF2 RPL30 RPL7L1 RPP30 RPRD1B RPS15 RPS26 RPS5 RRAS RRM2 RRP12 RRP1B RSF1 RSL1D1 RTCB RTF2 RTN3 RUVBL1 S100A11 S100A16 SAAL1 SAMD9 SAP30 SAR1A SART1 SCAF11 SCAMP2 SCARB2 SCFD1 SCML2 SCYL1 SEC24A SEC31A SEL1L SELENOM SENP1 SEPTIN7 SERPINH1 SF3A3 SFSWAP SFXN1 SGPP1 SH3BGRL SH3BGRL3 SH3GLB1 SHC1 SHFL SHPK SLAIN2 SLC16A3 SLC25A10 SLC25A13 SLC25A4 SLC2A1 SLC3A2 SLC44A2 SLC4A1AP SLIRP SLK SLTM SMAD4 SMARCA5 SMARCC2 SMC2 SMG9 SMNDC1 SMPD4 SMTN SNRNP70 SNRPC SNTB2 SNW1 SNX6 SOD1 SON SORD SP100 SPAG9 SPARC SPATS2 SPCS1 SPCS2 SPTLC1 SPTLC2 SQOR SRC SRPK1 SRPRA SRRT SRSF4 SS18 SSRP1 STAT2 STAU1 STIM1 STK24 STK4 STT3A STX7 STXBP3 SUB1 SUCLG1 SUMF2 SUN2 SUPV3L1 TAB2 TACC1 TACO1 TAF15 TAF6 TARDBP TBC1D10B TBCD TCEA1 TCEAL4 TCERG1 TERF2IP TFRC TGFBI THEM6 TIA1 TIMM50 TJP1 TK1 TMEM201 TMEM214 TMSB10 TMSB4X TNC TNS1 TOM1 TOMM34 TOMM5 TOMM7 TOP2A TOP3A TPD52L2 TPM2 TPX2 TRAP1 TRIM25 TRIP13 TRMT2A TRMT6 TRMT61A TSFM TSR1 TST TTC9C TTLL12 TUBB6 TUBGCP2 TWF1 TXNL1 TYMS UAP1 UBE2C UBE2L6 UBE2N UBE2O UBE2S UBE2T UBE2Z UBR5 UNC45A UQCR10 UQCRB URB1 USP10 USP11 USP14 USP7 USP9X UTP14A UTP18 VAPA VARS1 VCAN VDAC1 VRK1 VTN WASHC4 WBP11 WDFY1 WDHD1 WDR36 WDR76 WNK1 XPO5 XPO6 XPO7 XRCC6 YAP1 YARS2 YKT6 YLPM1 YTHDF2 YWHAB ZC3H13 ZMPSTE24 ZNFX1 ZNRD2 ZPR1 ZW10
Column: IMM-175-84-s001.xlsx-commonDEPs_HMC3_C20-Protein

Genes (747): ACOD1 ACTG1 ACTR2 ACTR3 ADAM15 ADAMTS13 ADAR ADARB1 ADGRB1 AIF1 AIM2 AKAP1 AKAP8 AKIRIN2 ALPK1 ANG ANKHD1 ANKRD17 ANXA1 APCS APOA4 APOBEC3A APOBEC3B APOBEC3C APOBEC3D APOBEC3F APOBEC3G APOBEC3H APOL1 AQP4 ARG1 ARG2 ARHGEF2 ARID5A ARL8B ASS1 ATAD3A ATP1B1 AXL AZI2 BCL10 BLK BPI BPIFA1 BPIFB1 BPIFB3 BPIFC BST2 BTK C1QA C1QB C1QBP C1QC C1R C1RL C1S C2 C3 C4A C4B C4BPA C4BPB C5 C6 C7 C8A C8B C8G C9 CACTIN CALCOCO2 CALM1 CAMK2A CAMP CARD8 CARD9 CASP1 CASP4 CCDC92 CCL1 CCL11 CCL13 CCL14 CCL15 CCL16 CCL17 CCL18 CCL19 CCL2 CCL20 CCL21 CCL22 CCL23 CCL24 CCL25 CCL26 CCL3 CCL3L1 CCL4 CCL4L1 CCL5 CCL7 CCL8 CD14 CD160 CD177 CD180 CD1D CD2 CD209 CD244 CD46 CD47 CD55 CD58 CD6 CD74 CD84 CDC42 CDC42EP2 CDC42EP4 CEBPG CFB CFD CFH CFHR5 CFI CFP CGAS CH25H CHGA CHID1 CHUK CIITA CITED1 CLDN1 CLEC10A CLEC2A CLEC4A CLEC4C CLEC4D CLEC4E CLEC4M CLEC5A CLEC6A CLEC7A CLPB CLU CNPY3 COLEC10 COLEC11 COLEC12 CORO1A CR1 CR2 CRCP CRIPTO CRISP3 CRP CSF1 CSF1R CX3CL1 CX3CR1 CXCL10 CXCL16 CYBA CYBB CYBC1 CYLD CYP27B1 DAB2IP DAPK1 DAPK3 DCST1 DDX1 DDX21 DDX3X DDX60 DEFA1 DEFA3 DEFA4 DEFA5 DEFA6 DEFB1 DEFB104A DEFB105A DEFB106A DEFB107A DEFB108B DEFB110 DEFB112 DEFB113 DEFB114 DEFB115 DEFB116 DEFB118 DEFB119 DEFB121 DEFB123 DEFB124 DEFB125 DEFB127 DEFB128 DEFB131A DEFB131B DEFB132 DEFB134 DEFB135 DEFB136 DEFB4A DHX15 DHX16 DHX36 DHX58 DHX9 DMBT1 DTX3L DUS2 ECSIT EDN1 EIF2AK2 ENDOD1 EPRS1 F12 F2RL1 FADD FASLG FAU FBXO9 FCER1G FCGR1A FCGR3A FCN1 FCN2 FCN3 FGA FGB FGR FLNB FOSL2 FRK FYN G3BP1 G3BP2 GAPDH GARIN5A GATA3 GBP1 GBP2 GBP3 GBP4 GBP5 GBP6 GBP7 GCH1 GP2 GPER1 GSDMD GSN GZMB GZMM H2BC10 H2BC11 H2BC12 H2BC12L H2BC21 HAVCR2 HCFC2 HCK HDAC4 HERC5 HEXIM1 HK1 HLA-A HLA-B HLA-C HLA-DPA1 HLA-E HMGB1 HMGB2 HMGB3 HPX HTN3 IFI16 IFI27 IFI35 IFI6 IFIH1 IFIT1 IFIT2 IFIT3 IFIT5 IFITM1 IFITM2 IFITM3 IFNA1 IFNA10 IFNA14 IFNA16 IFNA17 IFNA2 IFNA21 IFNA4 IFNA5 IFNA6 IFNA7 IFNA8 IFNAR1 IFNAR2 IFNB1 IFNE IFNG IFNGR1 IFNGR2 IFNK IFNL1 IFNL2 IFNL3 IFNL4 IFNLR1 IFNW1 IKBKB IKBKE IKBKG IL10RB IL12B IL12RB1 IL17A IL17F IL17RA IL18 IL1RAP IL23A IL23R IL27 IL34 IL36A IL36B IL36G IL36R IL36RN ILRUN INAVA IPO7 IRAK1 IRAK4 IRF1 IRF3 IRF5 IRF7 IRF8 IRGM ISG15 ISG20 ITCH ITGAM JAK1 JAK2 JAK3 JCHAIN KAT5 KIF5B KIR3DL1 KLRC1 KLRC2 KLRD1 KLRF2 KLRG1 KLRK1 KRT1 KRT16 KYNU LACC1 LAG3 LBP LCK LCN2 LGALS3 LGALS9 LGR4 LILRA2 LILRA4 LILRA5 LTF LY86 LY9 LY96 LYAR LYN LYST MALT1 MAP3K5 MAP4K2 MARCHF2 MARCO MASP1 MASP2 MATR3 MAVS MBL2 MCOLN2 MEFV METTL3 MFHAS1 MICA MID2 MIF MMP3 MORC3 MPEG1 MR1 MRC1 MSRB1 MST1R MX1 MX2 MYD88 MYO1C N4BP1 N4BP3 NAGK NAIP NCF1 NCF2 NCK1 NEDD4 NEURL3 NFKB1 NFKB2 NKG7 NLRC4 NLRC5 NLRP1 NLRP10 NLRP2 NLRP2B NLRP3 NLRP6 NLRP9 NLRX1 NMB NMBR NMI NOD1 NOD2 NONO NOS2 NQO1 NR1H4 NUB1 OAS1 OAS2 OAS3 OASL OPTN OTUD4 OTULIN PADI4 PARP1 PARP14 PARP9 PCBP2 PDE12 PELI3 PGLYRP1 PGLYRP2 PGLYRP3 PGLYRP4 PHB1 PHB2 PI3 PIK3CD PIK3CG PJA2 PLA2G1B PLA2G2F PLCG2 PLD4 PLEKHM2 PLPP6 PML POLR3A POLR3B POLR3C POLR3D POLR3E POLR3F POLR3G POLR3H POLR3K PPARG PPP1R14B PPP6C PQBP1 PRDM1 PRDX1 PRKD1 PRKDC PSPC1 PSTPIP1 PTK6 PTPN6 PTX3 PYCARD PYDC1 PYDC2 RAB20 RAB27A RAB2B RAB43 RAB7B RAET1E RAET1G RAF1 RARRES2 RBM14 REL RELA RELB RFPL1 RFPL2 RFPL3 RFPL4A RFPL4AL1 RIGI RIOK3 RIPK2 RNASE2 RNASE3 RNASE6 RNASE7 RNASE8 RNASET2 RNF135 RNF166 RNF185 RNF19B RPL13A RPL39 RPS6KB1 RSAD2 S100A12 S100A8 S100A9 SAMD9 SAMHD1 SARM1 SDHAF4 SEC14L1 SENP7 SERINC3 SERINC5 SERPING1 SETD2 SFPQ SFTPD SH2D1A SH2D1B SHFL SHMT2 SIGLEC10 SIN3A SIRPA SIRT2 SKP2 SLAMF1 SLAMF6 SLAMF7 SLC11A1 SLC15A2 SLC15A3 SLC15A4 SLC22A5 SLC26A6 SLC30A8 SLC46A2 SLPI SMIM30 SMPD1 SMPDL3B SNCA SP100 SPIRE1 SPON2 SRC SRMS SRPK1 SRPK2 SSC5D STAT1 STAT2 STAT5B STING1 STMP1 STX4 STX8 STXBP1 STXBP3 STXBP4 SUSD4 SYK SYNCRIP TANK TARM1 TASL TAX1BP1 TBK1 TBKBP1 TFEB TICAM1 TICAM2 TIFA TIPE2 TIRAP TLR1 TLR10 TLR2 TLR3 TLR4 TLR5 TLR6 TLR7 TLR8 TLR9 TMED1 TMEM106A TMEM33 TMEM43 TMEM45B TNF TNFRSF14 TOLLIP TP53 TRAF2 TRAF3 TRAF4 TRAF6 TREM1 TREML1 TREML4 TREX1 TRIL TRIM10 TRIM11 TRIM13 TRIM14 TRIM15 TRIM21 TRIM22 TRIM23 TRIM25 TRIM26 TRIM27 TRIM28 TRIM29 TRIM31 TRIM32 TRIM34 TRIM35 TRIM38 TRIM4 TRIM40 TRIM43 TRIM43B TRIM48 TRIM49 TRIM49B TRIM49C TRIM49D1 TRIM5 TRIM51 TRIM51G TRIM56 TRIM58 TRIM59 TRIM6 TRIM62 TRIM64 TRIM64B TRIM64C TRIM65 TRIM68 TRIM7 TRIM77 TRIM8 TRIML1 TRIML2 TTC4 TTLL12 TUBB TUBB4B TYK2 UAP1 UBA7 UBD UBE2L6 UBE2N UBE2W UBL7 ULBP1 ULBP2 ULBP3 UMOD UNC13D UNC93B1 USP14 USP18 USP20 USP27X USP29 USP44 VAMP3 VAMP7 VIM VNN1 VPS26B VSIG4 WAS WFDC10A WFDC10B WFDC11 WFDC12 WFDC13 WFDC2 WFDC3 WFDC5 WFDC9 WNT5A WRNIP1 XCL1 XCL2 XRCC5 XRCC6 YES1 YTHDF2 ZAP70 ZBP1 ZBTB1 ZC3HAV1 ZCCHC3 ZDHHC1 ZDHHC11 ZDHHC18 ZDHHC5 ZNF683 ZNFX1 ZYX
Column: IMM-175-84-s005.xlsx-GO_Innate_immunity-Innate; IMM-175-84-s005.xlsx-Fig3A-Innate; IMM-175-84-s005.xlsx-Fig5D_LPS-Innate; IMM-175-84-s005.xlsx-Fig5E_IFN-Innate

Genes (50): AAMP ADAR ARF6 BCAR1 BID CAV1 CDK9 CDKN2A CEBPB CTNNB1 CTSD EHMT2 EIF2AK2 GNAI3 GNB2 GSK3B HMGB3 HSP90AA1 ITGAV ITGB3 LGALS3 MAP2K3 MTA1 MYH9 NAMPT NR3C1 NUMBL OAS1 PIK3C3 PKN1 PLSCR1 PML PQBP1 PRMT1 PROCR PTK2 PTPN11 PURA RAD21 RANBP9 RIPK1 SCAF11 SMAD4 SRC STAT2 STIM1 TRIM25 UBE2N USP7 XRCC6
Column: IMM-175-84-s005.xlsx-Fig3B-C-Protein

Genes (28): ACSL1 B2M GBP1 GOLGA3 GSPT2 GTF2B HLA-A HLA-B HLA-C IFIT1 IFIT2 IFIT3 ISG20 LGALS9 MX1 MX2 NIT1 OAS2 OSGEPL1 PRPSAP2 PTGFRN RETSAT SAMD9 TAP2 TAPBP TFB2M UGCG ZNF384
Column: IMM-175-84-s005.xlsx-Fig5D_LPS-HMC3_LPS

Genes (137): ANLN APOL2 ARID1A ARPP19 ASNS ATG9A ATPAF2 AURKA AURKB B2M BTBD2 CCDC43 CCNB1 CDKN1A CEBPB CLDN1 COL8A1 CSNK1A1 CUL7 CYB5B DCAF12L1 DLGAP5 DSTN ECT2 ERAP2 ERGIC2 FADS2 FASN FDFT1 FDPS FGF2 FSTL1 GBP1 GPC1 GSTK1 HACL1 HECTD1 HLA-A HLA-B HLA-C HLTF HTATSF1 IFI16 IFI35 IFIT1 IFIT2 IFIT3 IGFBP7 IRF9 ISG20 KCTD14 KDSR KIF20A KIF4A KPNA2 KPNA7 LAMTOR5 LAP3 LGALS9 LIG3 LIPA LOX LOXL2 LSM4 MAD2L1 MAGED1 MAGED2 MRPL43 MSMO1 MX1 MX2 NCAPD3 NCOR1 OAS2 OAT OGT PBXIP1 PIK3C2A PISD PLK1 PML POLR2I PSAT1 PSMB10 PSMB5 PSMB8 PSMB9 PSME2 PSMG2 PSPH PTGFRN PTPN14 PTPRF RAC1 RBCK1 RIGI RNF14 ROMO1 RTF2 SAMD9 SAMHD1 SDHAF2 SEH1L SGPP1 SMYD3 SNRPA SPPL2A STAT1 STAT2 STOM TANGO2 TAP1 TAP2 TAPBP TCF25 TFCP2 TFRC TGM2 THBS1 TK1 TOR1B TPP2 TRAPPC5 TRMT112 TST TXNDC9 TYMS UBE2C UBE2T UBFD1 UBL5 UBR5 UCK2 VPS25 WARS1 WDR26 WDR82
Column: IMM-175-84-s005.xlsx-Fig5E_IFN-HMC3_IFN

Genes (85): AAMDC ADGRE5 AGRN ALG5 APOL2 ATP6V0C B2M CASP1 CD46 CLIC3 CRABP2 CRYAB DAP3 DBR1 ENPP4 ERAP1 ERAP2 FBN1 GBP1 GBP2 GM2A GRN GSTK1 HLA-A HLA-B HLA-C HMCES ICAM1 IFI35 IFIT3 IVD KRT10 LAMC1 LAP3 MED11 MED14 MMGT1 MRPL28 MT2A MTCH1 NUSAP1 OPTN PDIA5 PLSCR1 PPL PSMB10 PSMB5 PSMB8 PSMB9 PSMD10 PSME2 PTGFRN PTPRF PTRH2 PXDN RABAC1 RBM4 RIGI RPS15 S100A16 SHFL SLC25A12 SLFN5 SMTN STAT1 STAT2 STOM TAP1 TAP2 TAPBP THBS2 TOMM34 TRIM21 TRIP13 TSG101 UBA7 UBE2L6 UNC80 VDAC3 VPS13A VPS53 WARS1 WDFY1 WDR26 ZC3HC1
Column: IMM-175-84-s005.xlsx-Fig5E_IFN-C20_IFN

Genes (11): ALDH4A1 BRD4 CD68 HELLS NFYA PURB SMARCD2 TGOLN2 THEMIS2 TRIAP1 WFS1
Column: IMM-175-84-s002.xlsx-HMC3_LPS-Protein

Genes (32): ATP6V1G1 ATP6V1H C19orf47 CASP1 CD68 CHEK1 CNPY3 CPA4 CRIM1 CTNNA2 GABARAPL2 GBP2 GBP4 GEMIN2 HELLS IDO1 IFI27L2 ITGB5 MRFAP1 NCS1 PCLAF RND3 SEC62 SPARC SPDL1 SRCAP TGOLN2 TRIAP1 TSPYL5 TYMP USP18 WDR62
Column: IMM-175-84-s002.xlsx-HMC3_IFN-Protein

Genes (33): ARAP3 BID CASP4 CD274 CD74 CDC20 CDKN1B CENPV CTCF CYP51A1 EMC3 FN3KRP GBP4 GMPR2 GUK1 ISG20 ITGA6 MTMR14 NCAPH2 OASL PARP12 PHACTR4 RALB REXO2 SCAF11 SEC62 SMAP2 STAM2 TGOLN2 TMEM205 UBE2J1 XAF1 ZNF384
Column: IMM-175-84-s002.xlsx-C20_IFN-Protein

Genes (6): ACSL1 GSPT2 ISG20 NIT1 OSGEPL1 UGCG
Column: IMM-175-84-s006.xlsx-HMC3_LPS-Protein

Genes (41): APOL2 ARPP19 ASNS CEBPB COL8A1 CYB5B FADS2 FDFT1 FGF2 FSTL1 GBP1 GPC1 HACL1 HLA-A HLA-B HLTF IFIT2 IFIT3 ISG20 KCTD14 KIF20A LAP3 LIPA LOX MAGED1 MSMO1 OAT PIK3C2A POLR2I PSMB10 PTPRF RIGI SDHAF2 SEH1L TAP1 TAP2 TAPBP TOR1B UBE2T UCK2 WARS1
Column: IMM-175-84-s006.xlsx-HMC3_IFN-Protein

Genes (15): CASP1 FBN1 GBP1 GBP2 IVD KRT10 MED11 PTGFRN PTRH2 RABAC1 SHFL TRIM21 UNC80 WARS1 ZC3HC1
Column: IMM-175-84-s004.xlsx-C20_IFN-Protein

Paper: PMC11982601
